Paper: PMC8394399
Gene lists read by software from the paper's tables and supplementary files (Rummagene). Names were converted to human gene symbols, whatever the organism studied; row order is not kept.

Column: cancers-13-04188.nxml--Gene_Symbol
Caption: shown to be significantly overexpressed in tumour samples compared to the adjacent stroma (see **Table 3**)  List of the ribosomal protein genes upregulated in the tumour compartment compared to the stromal compartment. For multiple significant probes targeting the same gene (see # probes column), the higher log2FCs and the lower p-values are reportedRPL23ARPL31RPL37ARPL39RPS7RPS15ARPS19RPS21RPS29RNA28SN5RPL39P5RPL32P3
Genes (9): RPL23A, RPL31, RPL37A, RPL39, RPS15A, RPS19, RPS21, RPS29, RPS7
